Gene lists read by software from the paper's tables and supplementary files (Rummagene). Names were converted to human gene symbols, whatever the organism studied; row order is not kept.

Genes (22): CCL2 CCL7 CSF1 CSF3 CXCL1 CXCL9 HGF IL10 IL13 IL17A IL18 IL1RN IL2 IL4 IL5 IL6 IL7 IL9 KITLG MIF TNFSF10 VEGFA
Column: 41598_2025_Article_91723.nxml-Table_1-Exposure; 41598_2025_Article_91723.nxml-Table_4-Exposure; 41598_2025_91723_MOESM3_ESM.xlsx-MR_Power-Table_S4_Statistical_power_analysis_of_each_exposure_factor

Genes (21): CCL2 CSF1 CSF3 CXCL1 CXCL9 HGF IL10 IL13 IL17A IL18 IL1RN IL2 IL4 IL5 IL6 IL7 IL9 KITLG MIF TNFSF10 VEGFA
Column: 41598_2025_Article_91723.nxml-Table_3-Exposure

Paper: PMC11873064
